Paper: PMC5494525
Source: Rummagene, which extracts columns of genes from supplementary tables. Genes are given as human symbols even where the study used another organism, and not in the table's order.

Column: EMMM-9-918-s003.xlsx-Sheet1-RefSeq_Gene
Caption: IS, P2: 57 IS, P3: 128 IS; Figs 2C and D, and EV1, and **Dataset EV1**  Dataset EV1  Click here for additional data file
Genes (165): TNRC6A XRN2 CHST9 SEMA3C TMEM245 PHF20L1 KAT6B ACVR2A SEMA3D ASB3 TMEM244 CDH10 KIF2C ZFHX3 AFTPH ARID3B ATOSA NOVA1 ZNF286A VPS13C CLPTM1 ITSN2 SPG7 RAPGEF4 SH2D3A ITGAV MRPL51 ZNF280C NXN ARHGAP12 STX8 PDLIM5 KMT5B NCOA6 NADK2 WASL PPP1CB ZFP37 GNAI3 ACAP2 NIPSNAP1 IER2 NANP GRM3 RALGPS1 FAM133A RCOR1 ZCCHC2 SENP8 JADE1 MTIF2 ALOXE3 EPS15L1 SLC38A2 COMMD1 CIMAP1B ZNF33B NFIB ZFP42 ADAM2 RBMS1 TBC1D5 ZNF446 EPS8 SPATA17 MAGED1 ADAMTS3 BASP1 RAB43 MARK3 HNRNPM PIP4K2B SLK SLC35A3 SPANXN1 KDM2A DENND1A ACAA2 FBXL12 RICTOR SGTB ZNF268 RIPK2 TANC2 RAB11FIP4 HAUS2 ARL13B CTNNA1 PLOD2 VCAM1 MIA2 PDE4D RTRAF PRORP GOLIM4 ANKRD50 HS6ST3 NIPBL RAI14 HEATR3 FAM117B ZNF410 FRMD8 UBE2D2 LONP1 CNOT4 CTDNEP1 NACC1 KIFAP3 SPTAN1 CASZ1 PARVB BACH2 FLOT1 HAPLN1 TAFA2 INSIG2 KCTD20 CKS1B BTAF1 GCFC2 C17orf67 HLA-DMA ESYT2 ACTBL2 SUGP1 SH3GL3 SCNN1A TPT1 BRSK2 CCDC59 GOLGA1 KCNK2 CCNF USP37 DIS3L MAGEB16 TMEM64 RGSL1 CD248 TDRD9 YTHDF1 IFT81 MIPOL1 ZNF266 CSNK2A1 KCNE3 PAK1 OR5AK2 SCGB2A2 WBP11 RNF214 SLC45A1 SLC1A6 ADAMTS16 ACBD3 RAPGEF1 CNIH1 PRPSAP1 QTGAL SETD1B LYPLA1 BRCA2 TRIP11 GGH
